Source: Rummagene, which extracts columns of genes from supplementary tables. Genes are given as human symbols even where the study used another organism, and not in the table's order.

Genes (8): CALR, SI, BCAM, LTA, F2, MCAT, STS, DKK1
Column: ISSR-75-3.nxml--Unnamed_3

Paper: PMC9349796
